Paper: PMC12203857
Source: Rummagene, which extracts columns of genes from supplementary tables. Genes are given as human symbols even where the study used another organism, and not in the table's order.

Column: IPGS_26_2509479.nxml-Table_1-Gene
Genes (10): SLCO1B1, HLA-B, CYP2B6, CYP2C9, ATP7B, GSTT1, NR1I2, CYP2E1, GSTM1, NAT2
